Gene lists read by software from the paper's tables and supplementary files (Rummagene). Names were converted to human gene symbols, whatever the organism studied; row order is not kept.

Genes (8): C6orf47, GPANK1, PPT2, PRB3, BAG6, WHR1, CLIC1, MSH5
Column: FSN3-11-5928.nxml--Code; FSN3-11-5928.nxml--Genotype
Caption: and G3 were superior to four commercial hybrids and others hybrids, while the hybrids G**4**  Standardized genotype × yield × trait (GYT) values in 15 sunflower hybrids in two experimental yearsG1G2G3G4G5G6G7G8G9G10G11G12G13G14G15

Paper: PMC10563718
